Gene lists read by software from the paper's tables and supplementary files (Rummagene). Names were converted to human gene symbols, whatever the organism studied; row order is not kept.

Genes (21): CLPTM1 ZNF707 APOC4 H3-3A NCMAP ADAMTS8 EEF2 PIP4P2 TUFT1 ADAMTS15 ADPRH SPAG6 UBL3 RCAN3 MEF2C APOC2 RELB TIPRL CACNB3 PIAS4 SMIM11
Column: gbb0012-0645-sd2.doc-0-Gene
Caption: Top 10 most significant genes for reading and language traits as evaluated by VEGAS. Significant genes appear in bold and genes associated with multiple traits are superscripted

Genes (983): RAB6C SERPINB13 CRYBB1 HELZ HMCN1 SLC61A1 ZSCAN21 KCTD21 PIEZO2 ACTR10 LCP2 DDX47 EXOSC8 ZWINT LRIG3 TACR2 OR2AE1 WFDC11 CYSLTR2 IFNGR2 GNRH1 NANOS3 PRKAR2B LEO1 DPYS HSPA13 TNFRSF11B NELL2 OR10T2 IDI2 SENP7 PDIA3 C2CD4A GLTP H3C10 DLX1 GAA RTTN TNFSF10 NCLN MICAL3 WIPF1 KCNT2 EBAG9 LCMT2 BCL2L10 BARX2 LRIF1 RAB5B PODNL1 SND1 ACRV1 ZFYVE21 IFNW1 KBTBD2 TTC29 PLA2G2D BRDT SLC75A1 PEDS1-UBE2V1 SKAP2 GART CASKIN2 SMIM11 MAP4K4 OBP2A CD300LF STAG3 TRAPPC14 S1PR4 ANKK1 KIZ AFG2B ESYT1 CHRNB3 S1PR3 CORO1A GNB1 OSR1 NOPCHAP1 ZNF707 FTMT GATA5 PRKD1 GPR108 SLC38A11 GALNT9 MMUT ABRA MYOM1 GADD45G TMEM200A SRSF11 ELL3 MICALL2 RTL6 SCG3 SPINK13 COMMD8 CRYGD EFHB CCDC24 JAKMIP2 H2BC13 CMAS GRK4 EPB42 GPATCH8 TSPAN15 TRIM50 DNAJC25 CCDC136 RIPOR3 IMPG2 ZFYVE1 CTU1 CHMP2A CELF5 MND1 KIF16B EEF2 CCDC77 CALHM5 MAP1S PPP4R1 OR1E2 TMC3 ZHX1 ZKSCAN4 RAD54B PGM3 FZD10 FGR STT3A SPIB HAL PTGR1 TTC14 DCDC1 EFNA2 SPATA22 CNIH3 POT1 GATAD1 TMED7 TPSD1 ADCY3 PAPOLG WFDC10A RALA TENT5C ITIH5 MMRN2 ZDHHC1 MED7 LRRK1 USP12 ABCG8 PPP4R4 SSB HTRA1 PMEL ANKRA2 JMJD1C KLK13 NR5A1 ZNFX1 DNAJC3 TMEM94 HSD11B2 MAP1A CUZD1 RTN4R TMEM50B IFI6 TPPP3 CDCA2 VSIG8 OR1E1 CD36 ANGPTL2 GDPD4 DFFA MAPK3 PAK1 ITGA2B TMEM11 PHLDB1 CRYBA4 MXI1 PHACTR1 TP53TG5 CHIA KIF2C KLK14 OR6N1 ZC3H10 SAYSD1 GRPEL2 SLC35D1 TOMM20L SLC1A4 RBM18 NHLH2 TINAG TSPAN2 ZSCAN20 B3GNT3 HBP1 SACK1H AHNAK TCHP FAM24B USP35 LCN1 IKZF4 FBXO40 ANKLE1 UBR1 RNF170 TIRAP GGT5 MAPK6 RCAN3 B4GALT2 RPS15 DHH PSMA3 OR3A3 ROR1 CFAP299 ELFN2 CBX8 DPM1 OR6K2 ATP6V0A1 NCOA1 OSBPL6 TCEA1 ZMYM6 ADAMTSL3 HIP1R KLHL23 SACK1E SAV1 FBXL18 LYSMD2 MYRF SPCS2 CPT1C RPL7 OR10K2 ERGIC3 COXFA4L3 RXYLT1 MEF2C KIF1B TRIM2 DDX6 ATP6V0B EIF1B WASF1 LRRC4 H2AC15 TCAIM MAGEF1 PFKP GABRB1 NAGS TIPRL HOXA3 IGFBP3 ASAP1 CRYAA SKA2 SPAG4 PPIP5K1 CDC40 DAPK3 MLLT10 ARFGEF2 SLITRK6 FADS2 GLUL LDHAL6A DDX51 PARPBP RIPOR1 BCL2L12 DCHS2 WFDC9 SLC67A2 TRIM4 DCSTAMP COG5 RPE SGCA DONSON GJA10 TRIP10 RBP1 ARPC1A UGT3A1 ACBD4 UBE2D1 DCLK2 PCYOX1L PPP1R3D REN DMAC2 AADAT OPN1SW AFAP1 ADGRE1 MS4A2 HOXA9 IGSF9 HERC3 TRIM42 LRIG2 TESK2 OR2J2 TPSB2 LRRC17 HBS1L NAP1L5 OXGR1 CPSF4 TBCCD1 ITK ME1 RSPH3 UBE2E2 CISH PTCD1 IGFBP1 UTP15 SYCP1 CRBN RALBP1 HEXIM2 TREH TFAP2B ZNF471 ADCY6 SERPINB5 TIMM9 PMM2 CENPB COPB1 CMTM6 ECPAS NIPAL3 ASRGL1 NFRKB LTA4H H4C11 ACVR1C H2BC17 FZD9 IPO13 NEK10 MAB21L2 CABYR RAB3GAP1 SIT1 CACNB3 CD1E ECSIT CCN2 PIGT ESM1 CSTF2T PRKAG1 RND1 ADGRE2 NET1 MAFA PSMD7 SYCP2 H1-5 GAMT CEP295 GAL3ST4 FOXRED1 MUC16 EXTL3 LIMCH1 MYO7A NAPRT RWDD2A TPRG1 ZFP28 LY6H UBE2V1 NBPF1 SLC6A12 TMIGD2 EXT2 NSUN5 CAVIN1 F2RL3 ARCN1 TMEM101 TMEM25 DPYSL3 ZBED2 NUMB C19orf25 H2AC17 WDR76 THAP1 DGKA SOS1 XIRP1 RSPO1 PCDH10 SYS1 NUP37 FCRL4 CACNA1H UGT2B10 COL17A1 ANKRD13C HAVCR1 GNB5 TSHB SEMA6A ELOF1 ZSCAN29 PA2G4 SERINC4 C1GALT1 BMPR1A NCMAP OR1B1 MEAF6 LBR TMOD3 PWWP2B GSS TENT4A RO60 CORT SH2D3A HEATR4 KMT5A ANKRD13A TUFT1 ZNF165 MPPED1 TGM7 CHRNA6 KIFC3 OR5H6 HOXA5 MAPDA PLCD3 HBA1 FCRL6 BRME1 SAMD3 TPSG1 LTO1 KLF9 WNT1 SLC12A9 MYRIP RABGAP1L ALG5 H3C11 LRRC27 RNF24 ANKRD24 STAU1 GOLIM4 ARMS2 H3C12 UBE4B FOXD4L3 LPIN2 SRRT RAB21 PAIP2B MSL2 SLK DIO2 ARID4A SPATA13 OR7E24 NMRK2 KCTD9 CNN1 RASGEF1C IL16 AP5S1 SLC41A2 SYBU OR2B2 FOXG1 OPALIN PKHD1L1 HBQ1 SNX10 H2BC14 PLEKHA1 MIS18BP1 ZSCAN9 SSTR1 RCN1 ICAM4 FEN1 NLRP12 CACNG1 ETNK2 RPL6 STK32A ZKSCAN1 SRPRA SCAF1 TP53INP2 CEBPB DGCR6L ALDH1A3 SCIN TGM5 AACS DAZAP1 RASL11B AZGP1 GMNN SMARCAD1 PLEKHB2 DENR DRC2 ST8SIA6 NAGK EIF4A3 ADORA3 ZNF208 CDK11A TAF6 SPEF1 POMC ACOT2 H4C13 MUC7 OPN5 GPR161 TIGD5 RPL34 PRR11 SERHL2 NMT1 RPAP3 OR6K6 HOXA2 AFAP1L1 SLC35G2 SLC4A3 CX3CR1 DDX23 SEMA4A ICOS POLR1F TFAP2C SH3D19 VPS13C FXR1 UBB VPS37B KCNAB2 PPP1R13B MEP1B PDAP1 ANKRD6 CSE1L SIN3B LSAMP ABCG5 ARF3 POTEE VAV1 KCNMB1 H2AC16 PCNP FBXO42 CCNDBP1 SCGB1A1 SON SPDL1 ERBB3 PIAS4 PVRIG GATM ACHE GAB2 FBXO21 IL1R2 GRN MED27 C1orf141 OR7C1 ALDH8A1 ATP6V0D1 GBE1 RIOX1 SUOX CYP11B2 SELPLG ZSCAN16 PRMT1 SLC45A2 RPS3A FCRL5 IDO2 MMACHC FCHO1 RHEBL1 CHEK1 SIRAL1 PPID NOP14 YAE1 H2AC13 CNPY4 MPHOSPH10 OR4F6 PTX3 SFXN1 B3GNT8 NUDT9 PPM1D DTNA LYRM2 TMEM62 IL17B OR2K2 TAGLN2 TMOD2 GJC3 DNTT DNAJB11 METTL24 SLC6A9 LMNA IRF3 HEMK1 PLEKHA3 OR6N2 TOM1 LRRC36 GGT7 STAG1 UBE2M APC2 DDN BARHL2 PAX6 BDNF CALM1 WSCD2 MAPRE3 COMMD2 AP4M1 SPINK1 IGF1 EI24 MAPK15 PAPLN ZNF771 ATP5MF NCOA6 DDX27 ZC3H12A UEVLD CFAP161 ARHGAP5 SLC35E2B ZNF358 PGBD1 PEDS1 CFH RALGPS1 SERPINA10 ZNF3 TAX1BP1 PGD FDCSP RTN1 GFUS NUCB2 TEDDM1 CDK11B MAP3K19 SERPINB3 MCM7 SPACA4 SLAMF8 ZNG1E CLCA4 ZKSCAN8 LUC7L SZRD1 OR4F15 RUNDC3A TBC1D22A UCHL1 OSTC COPS6 PSMA1 CLEC14A OR6K3 LAMTOR4 RAP1A ACOT1 OR1L1 BLNK HOOK3 MAPK9 HOXA4 NADK PGM5 HEXIM1 DEPDC5 ZNF107 ZSCAN26 NARS2 RBBP8 BLOC1S6 ZNF653 RPS8 MOCS3 PDLIM5 PITRM1 TRMT10C SLC26A7 ELP3 SLC25A39 MYB PYCR3 ENPP1 FAABTP RPRM GPC2 METTL5 DHRS7B NIPSNAP3B C3orf18 VAX1 RXFP3 HMGXB4 SUV39H2 PRLHR PIK3CD BUD31 UFSP1 ZBTB43 HBA2 PARD6B AHCYL2 HOXA7 ANO6 RILPL1 MOGAT1 TRIP6 RPS26 CYP3A43 TNFSF13B NUTM2F MCAM CLSTN1 FAM174C LYPD6 FKBP6 CD226 ZNF483 CDK2 OR9I1 DNAJC24 NOC4L FBXL13 YY1 ZMYM1 CYP11B1 CCDC40 WNT10B MIER1 PABIR1 ADTRP SRGAP1 NKAPL CCM2 DCPS CFAP45 LHX6 B3GLCT FADS1 PRTG PRPS1L1 PIK3CG OR1L3 ARL5B MFAP1 CDK13 LRBA NOL11 TBPL1 KCNG1 FOXA2 RAD23B LMBR1L MSR1 EEF1D INTS9 H4C12 DNAJC28 ARK2N ZBTB7A WASHC3 SF3B5 TULP4 PIGU MS4A3 PISD ARPC1B DBNDD2 CAT EPPIN EHBP1 UNC5C GJB2 TSG101 CRYZL1 TMEM186 DCLRE1C EIPR1 RAPGEF2 BCKDHA MRPS14 BABAM1 GOLGB1 CSRP3 PRR23E MCEE SORBS3 ENY2 SEMA3E DPH2 TCF21 AMTN TPSAB1 ZNF763 STARD5 OR5H2 LYPLA1 ACOT4 AGRP MRPS33 KCNE2 HOXA6 GARIN3 EBI3 ATP23 ADGB SLC4A7 SRCIN1 CIRBP MZF1 PRDX1 ZNF433 TRIM28 PHC2 RUSC2 ACTR3 CCDC62 PPP3CC PSEN1 TLL2 ESR1 MAPKAPK3 SNX13 LONRF1 MPLKIP ZBTB34 TMEM258 GLRX2 SUSD1 SH3GLB1 ABHD8 FAM168B ASNS HBM WFDC8 XRRA1 XKR4 CENPO NDUFS7 DNALI1 NFIX ZNF470 GNL2 TUBAL3 ACSS2 POLD1 PALD1 TUBGCP4 FASTKD4 BICC1 SLC6A13 HESX1 TP53BP1 ODAM CYTIP MDN1 CHD1 RAPGEF3 TMED2 KCNIP1 CD1B FAM217B YJU2 SERPINB12 HAVCR2 H2AC14 GIT2 RARS1 TMEM45B NIPSNAP3A CHI3L2 ENAH GTPBP4 HOXA1 COMP IRX2 H2BC15 PRKCH TREM1 DNAJC19 ZNF623 HYPK GPR37 CUX1 CEP126 RPL41 GLP1R GPR52 TRPV2 STAT3 MASP1 CC2D1A SLC2A3 ACOT6 DNAJC1 CACNG4 GDPD3 SFT2D2 BCAS1 CENPQ CACYBP OXR1 ZC3H3 SERF2 HCLS1 DOCK5 NCK1 SNIP1 IFT46 PMCH BUB3 TTC12 RBM25 PNPLA5 CPLANE2 CNGB1 SHD TMPRSS4 TMEM244 ZNF700 ARTN PLGRKT CCDC91 PTPRM
Column: gbb0012-0645-sd3.xls-Reading_and_Spelling-Gene
Caption: Table S3: Nominally significant (P <0.05) results for genebased tests of association with reading and spelling, word reading and non-word repetition

Genes (937): USH2A MIGA2 C8orf34 ARGFX GTSF1 MYOM1 ACSL3 WNT10B DDX51 GNA11 ITFG1 MARK3 OR52E6 PYGB PLEKHA1 ZBTB34 BFAR CERCAM DCSTAMP GINS1 TMOD2 ZNF311 WFDC10B MAP3K19 MTHFSD SLAMF8 FAM53B FAM13A OR52E8 TOX2 MYPN CRAT CHEK1 AHCYL2 DAPK3 SMO ABHD12 OPN1SW LRRC8A NUP188 DUOXA1 NDRG1 SERP1 PAX6 FBXO42 POMZP3 CKMT2 CFL1 IL5RA RAB3GAP1 IL22RA2 FOXL1 NUDCD1 DOLPP1 PGC PKHD1 FXR1 H2AC20 COMMD1 ZNG1E ALKBH5 XIRP1 EBAG9 RNF170 SCRIB CACNA1H TRIM28 SPTY2D1 PGBD1 STT3A PDE7A C1QTNF3 USP12 HOOK3 DNMT3A AFG2B GAB2 OR5C1 PLK2 RIMS1 RAPGEF2 PRR14L OR2K2 ACTR3 SNIP1 MAB21L2 SLC35E2B EIPR1 FRS3 VEPH1 SH3PXD2B TNFSF10 BUD31 H4C12 TGM3 TRUB2 TMEM259 OBP2A STAG3 PCMTD2 H2AC15 TUBG2 SNX10 DPYSL3 ELP4 DEF8 H2AC17 DCXR AQP5 CIRBP MRPS2 UBL3 NR5A1 OR1J1 LTB4R2 TMEM62 CGN S100A12 TUBA1A CROCC SOS1 WFDC10A CCR10 LSAMP IGFBP1 HELZ ASNS ZNF112 FBXL16 PRKCH GJC3 ZSCAN25 B4GALT5 ZNF17 RBBP8NL HCLS1 PARPBP LTB4R FLNC NCOA4 RABGGTA CLXN CHRDL2 STAT3 CHMP2A UBE2V1 OR2J2 COPS6 ACRV1 EHBP1 OR5H2 H4C13 SIT1 DDX23 ODF2 ARPC1A PHLDB1 S100A13 GABRD WFDC9 S100A8 DRAP1 PTCD1 DNAJC3 CAVIN1 H3C12 IGF1 SLC16A8 EXOC3L1 LIPK TIRAP CEP126 TPSG1 TCEA1 LRBA MXI1 OR1E1 BUB3 PSAT1 H3C10 CPSF4 MMP13 YJU2 SMARCA4 H2BC17 YWHAG SND1 SH3D19 ATP23 FAM78B CLEC14A ZFAND4 RPL34 ATP5MF ARID4A EPB42 OR2B2 BARX2 TRIR NHERF1 YAE1 PMCH RETSAT AMACR NADK ADAMTS12 RALA ITPR3 NMRK2 RBM18 F2RL1 GIT2 RASGEF1C IKBKB CD300C LRATD1 ARL16 HTR1F ZBTB7A IFNGR2 PKHD1L1 HSPA13 NKAPL GPRC5A ARTN PVRIG VHL TMEM208 PRPF18 ZPBP TMEM25 S100A9 AP4M1 FBXO8 SF3B5 RXFP3 LIPN NRSN1 TREH ZMYM6 WNT1 SLC44A5 CYP3A5 RHEBL1 OR52E4 HBP1 ZNF669 RALGPS1 NOC4L EFNA2 CCDC85B ST8SIA5 CYP11B1 POLR2E BARHL2 BLOC1S6 PLEKHH3 ACOT1 DGCR2 EIF2B1 RACGAP1 WASHC3 PPM1D SPINK14 ERCC4 ESYT1 SH2D4B PHC2 HOXA3 KCNJ11 CLEC2D A3GALT2 LLGL1 MYH7B ARHGAP45 CFAP74 AFAP1L2 HEXIM2 PGLYRP4 RASL11A NOL3 SPHK1 DPYSL5 UGGT2 BAIAP2L2 FAM151B COMP FKBP6 CD101 RPRM GATM TFCP2 UBE2O OSTC CCNT2 FBXO40 ARHGEF19 MAGEF1 EIF4A3 SSC4D VEZF1 TIMM22 COG5 DNTT TRADD TOE1 RAC3 FABP1 MUS81 FAM162B MTMR11 ACTR10 DPH2 CCND1 ZP3 ATP6V0B TGM1 CASP4 SEMA6A MOGAT1 TUFT1 RREB1 CKB AMN1 ZNF543 CDC40 MROH9 ZC3H10 C19orf25 OR4F15 SLC45A2 KIZ LRRC17 ADTRP AGAP4 CACNG1 ERI1 LYPLA1 DOLK AZGP1 DPYS VTCN1 WNK4 TIPRL NDN ZKSCAN4 DNAJC24 PIAS4 LYPD6 PRKD1 ZCCHC9 SPP2 UGT2B11 TTC36 RNF169 COQ4 SIN3B GNAZ MAP4K4 PDAP1 ZKSCAN1 UQCC2 ZNF394 B4GALT2 ABCG5 UBE2C UBR1 CNTD1 FBXL8 TMEM170B NIPBL IFT46 PPP2R3A DDX27 TLN2 MTMR12 GALNT14 RIPOR3 PTPA UFM1 COMMD3 PHAF1 SLC28A2 ZSCAN9 ANKK1 ANGPTL5 TCF4 ZSCAN16 H2AC21 CYP3A43 TCHP TSG101 FANCM TRIM45 NDUFS7 STRIP2 DDX55 NOP9 MMADHC RHOT2 FAM174C IPO13 PTGR1 CCDC24 GNL2 ITGA2B CCDC91 UBE4B RCAN3 MED27 ARL4A CALU OR2B11 MAPRE3 PICK1 DEPDC5 B3GNT2 KCTD21 AGBL5 TP53INP2 ITGA5 TENT5C S1PR3 IQCB1 PGM5 VAMP4 KIF2B CDK11A POFUT1 KCNQ5 CPLANE2 GPC2 MDN1 C1orf141 SNX27 H2BC15 CEBPB DOCK5 S100A1 SLC4A1 UPP2 ADAM21 ELMOD3 NBPF1 OR2B6 S100A7A PAIP2B NEU3 MICALL2 SH3GLB2 SSB PUF60 CELF5 PIK3R6 C11orf68 ABCA7 EBI3 ZNF789 COA6 UEVLD UFSP1 S100A16 CORT STAMBPL1 PRPS1L1 WDR24 LDHAL6B SNAPIN ANO6 TBPL1 MPZL1 SELENOT TYW3 RANBP17 SLK DIO2 SCIN MCM7 GRN ZFYVE16 ARPC1B GNRH1 ZSCAN26 CIAO2B KLF2 TPSAB1 ASPSCR1 PTX3 KCNE2 DCLRE1C WFDC13 EEF2 OTX2 MMUT CYP3A7 FHOD1 MIS18BP1 SLITRK6 SBNO2 PEDS1 RTN4R SRSF1 NSUN5 MUC7 OR2AE1 MUTYH GSS FNTA RPL6 HYCC1 PDLIM5 ZNF623 MDFI H2BC14 DESI2 DNAH14 SLC1A4 NCMAP FBXL18 PIK3R5 TEDDM1 RND1 LYRM2 BCL2L10 TMEM50B TRAPPC14 NETO2 GET3 GPRC6A MSMB SPATA13 EN2 ENTPD6 OR2W1 RPS3A S100Z TSPO FZD9 ELMO3 PRR23E EFHB BICC1 DCHS2 OR2T8 KRT40 PEX14 SPATA22 GPR37 MPLKIP RTL6 ZNF763 OLFM4 SFT2D2 ENY2 CTSW LAMTOR4 ZKSCAN8 SPCS2 FIBP BLOC1S2 ZNF483 FZD2 GMFB DCD ACTB CHTOP GABRB1 DHH KIAA1217 CNTNAP1 GPR85 RSPO1 URM1 HBS1L TMED2 TBC1D26 MEAF6 TPRG1 GABRA4 ADCY4 TPSD1 POMC IP6K3 OR7A5 NINL SPINK6 FOSL1 RILPL1 ACSS2 DHRS1 SMARCAD1 IGSF9 LRRC45 ALG12 NAA50 ECPAS H4C11 ACHE GARIN1B SELPLG SSTR1 PHYHD1 RPS15 KIF3C PAEP PLAGL1 JADE2 TRIM50 TNFSF13B SPATA21 CALHM5 PROK2 GNB5 TMEM245 EFS LRRC4 GBE1 LONRF1 CALHM6 UPF2 ASB13 WSCD2 CACNB3 H2AC16 OR2L8 SPAG6 EMC3 CX3CR1 OSR1 TTC12 EFHD2 SLC27A4 S100A14 GAMT SLC9A5 MSL2 CHRNA6 DAZAP1 SF3B4 PCDH10 ANKRD24 TMEM59 DNALI1 SCAND3 LTA4H TLL2 FCHO2 USP35 CEP44 OR4F6 NOS1AP CES2 ENAH NDUFB4 MZF1 PISD GOLGB1 UCHL1 GAPT UBE2M EMILIN1 LACRT CMTM7 KBTBD2 TMEM200A COXFA4L3 SULT4A1 OR2W3 LURAP1L ZFP36L2 TRIM4 MAPK6 MAP1LC3A DUOX2 NECAP2 PIERCE1 RASL11B HPDL SAMD3 TUBA1B TPSB2 LMBR1L SLC35D1 GGT7 H2AC13 CYP11B2 ZNF107 NMBR HOXA2 DGCR6L CIMAP1C ARMS2 NGLY1 NELFA ZNF471 NKX2-2 RAMP2 EI24 SH3TC2 RHBDL1 IER5L ZSCAN21 AQP6 TTF2 OR1L1 NARS2 CDK11B PRTG THAP1 ZNF433 MAP2K2 TGFB3 ILF2 RAMP3 GPX4 WASF3 RUSC2 GAA STK32A SZRD1 ALOX5AP CBFB BOLA1 RSPH14 IGFBP3 FBXL14 IRX2 TRMT61A SV2A LRIG3 UPK3B SRRT CIDEB ERC2 POLB DMXL2 GPR108 ARK2N GULP1 RIPK2 MPPED1 CCDC136 ADGB IMPG2 UGT2B28 CSPG4 EP400 RRAD RAD54B DDN TRIO CPLANE1 CCNDBP1 OTUD7B RIPK3 CD300LF GLTP USF3 TBC1D21 MSRB3 TIMM23 PEDS1-UBE2V1 XRRA1 PIK3R1 FANCI HSF4 ANGPTL7 NUCB2 GALNT6 FOXC2 TRIP6 LMO7 ARCN1 OR5H6 CNN2 ABCG8 POTEA PNPLA5 KHK SKAP2 SHD NWD1 OR1L3 ALDH8A1 CHUK EPDR1 NUTM2F KMT2A OR2B3 ANGPT1 FOXD4L3 APC2 ZNF680 JAKMIP2 B3GLCT GATA5 DCDC1 CYP3A4 CEP295 COA3 STUB1 TESK2 EZH1 SLC25A24 DTX2 ZNF362 CCN2 TECTA H1-5 TFEB LDLRAD1 CCT4 CENPQ CXXC4 GAL3ST4 F13A1 OR3A3 CES3 OPALIN MEIG1 ZNF235 CDCA2 SORD CRYBA4 H3C11 EFEMP2 VDAC3 PIGU PSMA3 NIPAL3 MAPK15 DUOXA2 LIPF RGS20 SMIM11 STN1 SH3GLB1 PRKAG1 ZNF547 CYLD CHRNB3 SLC4A3 EIF2A ZNF548 PARD6B SIRAL1 FAM161A LCN1 SUV39H2 CMTM8 EXTL3 RUNDC3A NANOS3 ARHGAP25 ZNF385A VPS25 ZNF304 ANGPTL2 OR1L6 CYSLTR2 CFAP299 COX7B2 ZNF165 POLD3 TIMM9 USP10 CWF19L1 KCTD9 ERLIN1 GLE1 DDX6 POTEE NSD2 HNRNPH1 DCPS VSIG8 UGT2B7 WFDC11 SLC25A39 TPRN USP46 SACK1H RAB36 MSR1 LRIG2 HOXD3 ZC3H12A HAL IMMP1L LDHAL6A DUOX1 HOXD4 LTO1 LYSMD2 ATP6V1F SRPRA OR7C1 FOXRED1 CCDC40 BMI1 HGS GLUL OXR1 E2F4 SNX13 H2AC14 GGA2 CGREF1 DNAJC19 H2BC13 ANKRD13A OXSM CNIH1 ZRANB3 GML NCOA6 RPL41 SLC26A9 IRF2BP2 TMEM214 HOXA1 ZNF707 ZNFX1 OR2J3 DFFA H2BC21 CATSPERE FBXL13 AHCTF1 ZNF3 GPR161 ZBED4 BAG5 SATB1 NUP37 SCG3 CRACDL
Column: gbb0012-0645-sd3.xls-Word_Reading-Gene
Caption: Table S3: Nominally significant (P <0.05) results for genebased tests of association with reading and spelling, word reading and non-word repetition

Genes (874): GPR139 NARF IMPDH2 L3MBTL1 ADM2 CIZ1 EPN3 MMACHC TPI1 STK32A FXR2 DALRD3 MIA2 CRIP2 ZNF664 SPCS2 ZBTB49 CD2BP2 MRPS18A HSD17B4 ARL14 OR10X1 YAP1 TFPI2 RNF168 PRDM4 DDX11 AMBRA1 NAGS KRT39 IL16 PRKAR2B ADPRH MRPL21 ZSCAN25 APOC2 GCA CCL15 SENP3 NTSR2 RPS6 CFAP300 ZNF132 FBXO16 SERPINI2 GNAT1 HEXD SCGB2A1 KRTAP13-3 PTGER4 FAM194C PRRC2B WSB1 USP25 LSM14B C12orf57 NECAB1 LRRC51 RFC2 RPS15 FASTKD4 NKIRAS1 GPN1 ARRDC4 PNMA2 LYPD6 ZNF638 XKR4 ABCF2 TBC1D22A ETNK2 ZIM3 ERICH1 FAM217A GMFB FABP9 POMT1 AKR1D1 SHBG GPR25 GLRX2 TFAP2C MCEE MLF2 ROR1 MCOLN2 SCN1B SPA17 CLCN6 SFT2D1 CYP4X1 MB ACTA1 UCHL5 GPR179 ABCG4 TMEM209 KAT6A PCDHGC4 C11orf42 CNIH1 PDIA4 ABCG5 TCEA3 PTK2B ANO6 MIER2 RIT1 ARIH2 ZNF501 PRKAR2A NLRP11 YOD1 TP53TG5 OR2A4 RPP30 ROGDI TGFBR1 PI4KB BAZ1B IL26 NFKBIA MPDU1 LCN2 ARHGAP22 SPATC1 MAN2B2 NUTM1 ARHGAP11A NARS2 NAALAD2 PRP4K SLC2A13 PLA1A OR5B3 ZIC1 WDCP MRRF REDIC1 DOCK2 CBFA2T2 DUSP28 PUM2 B3GAT2 GCDH IFNG CDH16 COX6A2 BFAR CCDC6 CMKLR1 RNASEK SDE2 KDM1A ZNF627 COMMD2 MROH6 OR4Q3 ABRACL SLC39A1 RNF169 FIGNL1 TUFM TNC NEU3 CLVS1 NUP153 ELOF1 CD80 PLEKHH2 OR51T1 BRD10 NSUN5 TPRG1 C1orf174 CREB3L4 NMNAT2 RPP40 C2CD4B HS3ST3A1 LAMTOR1 CCDC13 PRKAG1 VPS33B NDUFAF3 RELB FBXO33 SLC7A11 VPS11 UTP4 WFDC9 ATG13 ANAPC15 CENPQ ASAP3 AKAP1 MAP1S ANKRD44 ZBED3 HBP1 RAB14 CABLES2 CGRRF1 RFLNB CRTC2 RPL6 PLEC ZBTB44 PTCD3 C1QB SELENBP1 REN IFIH1 GRAMD1A LMLN PIANP MPZL1 RUSF1 CHL1 YTHDF3 DUS4L SPINK7 MMUT CLPTM1 FABP5 ADCY3 CPT1A ALKBH4 CHRNA2 P4HA3 UBE2T TSKU EIF3A SMTNL1 CDX2 DCTPP1 YEATS4 RO60 ZNF267 OR2AG1 PPP6R2 KLHL40 CCDC92 MRPL23 SRSF11 FRMPD2 MRPL35 QTMAN EFR3B CAP2 H2AX PDHB SNX25 ACER2 DUSP29 APCDD1 SYS1 APOC4 NUP210L SLITRK5 POMC KLF1 MAP3K4 P4HTM SERPINI1 HR PTPN6 TM4SF19 CACNA1G CPSF6 LAX1 CYP4B1 CIMIP1 KCNK13 RAB36 B3GLCT TBC1D10B DMTF1 APOC1 ADCY10 OR52B2 OR1S2 COG5 CHORDC1 MMADHC STRIP1 USP29 BABAM2 GABRA5 RNF121 ANKH CSTF2T KRTAP15-1 BACC1 METTL5 RPL7 MAPK12 PCDHGC5 PTK2 IRX1 C1QL1 PSMA7 SULF2 CS ANKK1 NR1D2 ABCA13 TP53I3 SLC32A1 FZD9 SLC16A1 PRKAA1 CYP3A7 OLA1 ITIH2 RPL15 YPEL2 PLPP2 ADAMTS15 TYK2 PLXNB2 SLC25A20 FGF4 TTC12 SS18L1 ADAMTSL4 CDKN3 ARRDC2 OR5AU1 ENO2 ZC3H3 SLC16A11 SORCS3 G6PC3 PCDHGA11 RPL35A MRPS15 ZNF404 STAT2 SAT2 CDC40 RPS27 TMC3 SLAIN2 SLC5A11 TOE1 REEP1 SLC4A1 CCDC174 DPAGT1 METTL18 MRPL33 MNX1 JADE1 KCNJ8 FCHO1 GOLGA8A GNG11 CLIP2 OXR1 GNA11 GALNT7 CNTNAP3 TNRC6A DLX2 ASCL4 ORAI2 FBXO4 FBXO38 IGF2BP1 ALX3 ZNF324 SBF1 DOCK9 SLFN13 BICD1 FASTKD5 FZD3 HARBI1 KIF13B RFX7 SEMA3F SUSD1 SOX15 ESRRB ZNF770 ABCB10 WAC BRME1 CHIA CD163 TSPAN3 COQ10A ESRRG SSMEM1 SOCS7 ZNF771 APC2 ZSCAN16 ASTN1 GCKR YWHAG NR5A1 PNPO TRIM13 PIM1 RDH10 RXFP4 RAMP3 PRSS38 RNPEPL1 DENND4B IGHMBP2 IL7 APOF TMEM243 NAA38 IKZF1 C4BPB KPTN SPINK9 PREX1 PSMD4 LAT2 PLA2G4E LYZ KCNRG RPP14 BBLN SLC2A10 FAM117B GRINA HSPA13 EIF4A1 APOE RNF130 SLC22A16 ZC3H12A ZC2HC1A HPN DYNC2LI1 TMEM121 IL18BP KCTD6 PARP8 RPL37 ICAM3 SCLT1 NRP2 CIMIP2C GAS2L1 TNFRSF11A INTS6 SLC26A5 PRPF38B KLF2 NDFIP1 TMEM158 ALKBH5 CAMSAP2 RSPH9 PIGT EPPK1 SRSF8 PYY TNFSF12-TNFSF13 MINDY2 IRF5 TP53RK CD68 KRT40 OR5B17 DFFB PLA2G4D KIF18B DBNDD2 HMG20A DUXA MLANA FAM149A IP6K3 UQCC2 ATP2A1 TGFB1I1 SPDL1 HOXD3 SNTB2 USP28 MCOLN3 RAI1 SPATA20 TMEM88 PFN2 POPDC2 NANOS3 BBS10 UBL3 BRDT POLR2J MPHOSPH10 BCAP29 CNTF ARF3 DFFA TAF5L ZNF165 RNF13 CHCHD2 JTB WNT10B SF3B6 ZNF652 PRKRIP1 MAD2L1BP PAIP2B RELT FAM8A1 CRMP1 PKHD1 MEF2C RABEP2 ANKRD9 DDN CSNK1D OR10Q1 C1orf116 HINFP CNTRL ST8SIA6 MTHFR NUMA1 ZFP91 CYP3A5 ECI2 GRIN3A TMEM177 FDX2 ST14 NUDT9 KRTAP13-4 OR10W1 TNPO3 LPCAT4 SLC38A3 PDE4A DYNLT2B ZNF512 SLITRK1 CEBPB LEPROT MLXIPL ADAMTS8 CD2AP RABIF ABCG8 CACNG5 CIB4 HHATL OR6A2 IL23A C2CD2L ARMC2 HPDL KLRF1 INSYN1 EPHX4 HEY1 CLEC2B IL17RA TBL2 DPYSL3 ABRA FKBP1B SKAP1 MPC1 COCH UBE2D1 EDEM3 BCL7B ATXN2L ZNF283 SLFN12 PCDHGA10 CFAP20DC WDR49 GPC6 ZKSCAN8 HMBS SLC4A7 OR5B2 HDAC10 UBOX5 SERPINA6 GPBP1 RAB13 CDK14 RFX5 PFDN1 GNL2 IMMT PCDHGA9 RASL10A AHSP SP2 TESK2 COX8C PFKFB2 NUP133 CNPY2 CHI3L2 ADCY8 CYBC1 PRR27 DCP2 PDLIM4 WNT1 FOLR1 UNC79 OR52W1 PHKG1 HDGFL1 SPARCL1 OR9I1 SLC4A1AP PCDHGB7 RASD2 ZBED4 CD276 MTG2 CDC37 JCAD VASH1 RBM18 SERTAD4 PPP6R1 PAN2 TLCD5 TNFSF13 SPTLC3 SUPT7L ZBTB45 EEF1D CDC73 CAPN10 PTGIS SELE MTA1 RRAD TMEM101 B3GNT3 OSBPL6 SYT10 CCL23 HIC1 CD53 RASGEF1C LCE1B COPZ2 OR5B12 NAPRT EDIL3 YAE1 CARD6 TUBGCP6 SRSF1 ZNF687 EIF4H HPCAL1 DRC9 ZNF446 OTUD7A SLC16A3 CFAP221 NAPA UBE2L6 LSM12 OR10A5 OTUD6B DNAJC27 PADI2 TOMM40 TRIM50 TFAP2B ATN1 SREBF1 LCE1A C8B TRIM28 BCL6B PDP2 OR5B21 MCL1 ITGAD ZFP62 ZNF48 ALOX12 ATOH7 MUTYH SLC22A12 LRRC23 MYL11 CCDC57 MEP1B WFDC8 DUSP4 NCOA3 SLC5A2 DNAAF19 OTULINL ZDHHC22 ABHD2 PGBD3 UBE2M ANKRD52 ZNF584 PLEKHG1 ERVFRD-1 OSCP1 OR10A2 OR4M1 KIAA1143 ZSCAN9 GFAP WDR6 GPR22 PFN4 PCDHGB5 BTNL8 ACER3 PPME1 DRD1 KCNN4 ABCD2 ZC3H15 SMAD5 TEDC1 KL XRRA1 METAP1D CNKSR3 KHDC4 EFTUD2 ZNF423 BAMBI SPRYD7 CYP4Z1 KRTAP13-1 SERPINA10 TAX1BP1 FOS PSMB4 FGF3 OR1S1 LRRC69 FASN ACP5 TNFRSF10A CYP4A22 COPS7A GABRA6 CKLF ODAM SCD5 PCDHGA12 PIP5K1A B3GALT2 DIAPH1 PRDX1 ABCC3 KDM6B OTULIN RBKS FAM168A PCDHGB6 MYO1B NOA1 MYD88 STRN3 CDK5RAP3 RANBP6 UCK1 SH2B1 IRF1 TRIB2 SLC30A8 REST DHRS7B ZIC4 GATAD2B CYB5D1 BRAT1 PMP2 RPS21 SLC16A13 OGFRL1 OR10A4 DPYSL2 ZNF384 TTC33 SPSB2 LYPD5 MYO9B CORT MAFB CCDC121 CHMP2A NRXN2 PXK TMPRSS4 NEK2 PIP4P2 SDC4 PRR15L MEAF6 ADGRF1 PARN GNGT1 CRIP1 EMCN DLX1 METTL24 SPATA31H1 MZF1 H3-3A ZPBP CRELD2 DDX46 TOM1L2 PARP10 PARP11 AGTRAP PDCD10 CEP104 SLC22A11 MIER1 UBXN2A OTOF IFI6 OR2D2 RBM45 SFXN1 PCDHGC3 CCL14 LDHB SDHB SLC12A6 DENND10 KIN GAB2 FKBP6 CCL16 OR9Q2 GSDMD MRGPRD STARD5 PTPN11 URAD LPXN ODC1 TNNT3 MRC2 MYO15A FHIP1B FOLR3 GPR35 FAM170A MAPK11 CYP3A4 CCDC28A ARMC5 OR9Q1 TNFSF12 SLC27A5 NOP10
Column: gbb0012-0645-sd3.xls-Non-word_Repetition-Gene
Caption: Table S3: Nominally significant (P <0.05) results for genebased tests of association with reading and spelling, word reading and non-word repetition

Genes (10): PRKCH NALF1 DAZAP1 OXR1 LRBA CLSTN2 SLC39A8 RCAN3 PTPRM GPR37
Column: gbb0012-0645-sd1.xls-Reading_and_Spelling-gene
Caption: GWA results for the 100 most significant associations for measures of reading and spelling, word reading and non-word repetition

Genes (18): ELP4 NOS1AP PIAS4 LRBA NLRP3 SPATA13 OXR1 OBP2A NALF1 PRKCH DPYSL3 PTPRM RPS15 CRBN HYCC1 HHLA2 COX7B2 DAZAP1
Column: gbb0012-0645-sd1.xls-Word_Reading-gene
Caption: GWA results for the 100 most significant associations for measures of reading and spelling, word reading and non-word repetition

Genes (15): ALOX5AP RAMP3 CLPTM1 ADAMTS8 LRPPRC PSPH SGCZ ENOX1 ABCA13 CDH8 RNF13 CAMTA1 UBL3 CIMIP2C OTOF
Column: gbb0012-0645-sd1.xls-Non-word_Repetition-gene
Caption: GWA results for the 100 most significant associations for measures of reading and spelling, word reading and non-word repetition

Paper: PMC3908370
